Source: Rummagene, which extracts columns of genes from supplementary tables. Genes are given as human symbols even where the study used another organism, and not in the table's order.

Genes (13): ABCB1, SLC22A7, SLC47A1, ABCC4, SLC47A2, SLC22A2, SLC22A8, SLC22A6, SLC22A4, ABCC2, GAPDH, ABCG2, SLC22A5
Column: 41598_2025_85653_MOESM1_ESM.pdf-0-Gene_symbol

Paper: PMC11747318
